Paper: PMC6731210 (part 5 of 8)
Source: Rummagene, which extracts columns of genes from supplementary tables. Genes are given as human symbols even where the study used another organism, and not in the table's order.

Column: mmc3.xlsx-fdr_mf_mm-Unnamed_158
Caption: BiNGO analysis of enriched DEGs
Genes (7): TXNRD1, DNER, LMBRD2, ERCC6, ROR2, HPS5, LAMC3

Column: mmc3.xlsx-fdr_mf_mm-Unnamed_159
Caption: BiNGO analysis of enriched DEGs
Genes (5): TRABD2B, OTUD1, LRRCC1, FBXO32, EFL1

Column: mmc3.xlsx-fdr_mf_mm-Unnamed_161
Caption: BiNGO analysis of enriched DEGs
Genes (5): PXYLP1, ZCCHC24, KLF4, PFKFB2, IPO13

Column: mmc3.xlsx-fdr_mf_mm-Unnamed_162
Caption: BiNGO analysis of enriched DEGs
Genes (7): VAV3, RNASEH2C, CUEDC1, FBXO30, CDA, PPP1R9A, PTPN14

Column: mmc3.xlsx-fdr_mf_mm-Unnamed_163
Caption: BiNGO analysis of enriched DEGs
Genes (7): ASS1, STRADB, BCL7A, IGSF10, SMC5, ANKRD29, TSACC

Column: mmc3.xlsx-fdr_mf_mm-Unnamed_164
Caption: BiNGO analysis of enriched DEGs
Genes (7): HEG1, TMEM45A, ENOX1, TIMM17B, SP2, NPIPB15, TROAP

Column: mmc3.xlsx-fdr_mf_mm-Unnamed_165
Caption: BiNGO analysis of enriched DEGs
Genes (6): FOXO6, NOXA1, ELK3, MARCKS, PYM1, CNPPD1

Column: mmc3.xlsx-fdr_mf_mm-Unnamed_166
Caption: BiNGO analysis of enriched DEGs
Genes (7): MNMIP1, FOXO4, ABRAXAS1, EPS8, HPSE, ZNF385A, PARP9

Column: mmc3.xlsx-fdr_mf_mm-Unnamed_167
Caption: BiNGO analysis of enriched DEGs
Genes (7): DDX59, NIT2, ZSCAN31, CROCC, FHIT, FUZ, TMEM201

Column: mmc3.xlsx-fdr_mf_mm-Unnamed_168; mmc3.xlsx-fdr_cc_mm-Unnamed_168
Caption: BiNGO analysis of enriched DEGs
Genes (5): BCAR3, KLF9, ZMIZ1, KRCC1, ZDHHC14

Column: mmc3.xlsx-fdr_mf_mm-Unnamed_169
Caption: BiNGO analysis of enriched DEGs
Genes (7): WDR90, SNAP25, PALMD, UGDH, PLA2G4A, ESF1, GLIS2

Column: mmc3.xlsx-fdr_mf_mm-Unnamed_170
Caption: BiNGO analysis of enriched DEGs
Genes (8): FOLR1, MCRIP1, ONECUT2, ALDH5A1, CTIF, DARS2, ZMIZ2, NBDY

Column: mmc3.xlsx-fdr_mf_mm-Unnamed_171
Caption: BiNGO analysis of enriched DEGs
Genes (8): MPND, ITGB5, FAM241B, PABIR3, SSTR1, IGSF10, MYORG, STK36

Column: mmc3.xlsx-fdr_mf_mm-Unnamed_172
Caption: BiNGO analysis of enriched DEGs
Genes (5): MTCL1, DSEL, HSF2BP, MASTL, TLR3

Column: mmc3.xlsx-fdr_mf_mm-Unnamed_173
Caption: BiNGO analysis of enriched DEGs
Genes (7): MATN2, ECE1, REEP6, DDX60L, AP1S3, MDN1, RCN3

Column: mmc3.xlsx-fdr_mf_mm-Unnamed_176
Caption: BiNGO analysis of enriched DEGs
Genes (8): GLUL, SERINC2, ADGRD1, MBNL2, MYPOP, PPP6R2, IRF7, ZDHHC23

Column: mmc3.xlsx-fdr_mf_mm-Unnamed_177
Caption: BiNGO analysis of enriched DEGs
Genes (7): AFAP1, EXO5, NOL9, SOX4, RBPMS, CIAO2A, MYO15B

Column: mmc3.xlsx-fdr_mf_mm-Unnamed_178
Caption: BiNGO analysis of enriched DEGs
Genes (7): GDPD5, TNS2, TRIM69, ATG4A, SAXO6, INAFM1, GFPT2

Column: mmc3.xlsx-fdr_mf_mm-Unnamed_179
Caption: BiNGO analysis of enriched DEGs
Genes (6): AGFG2, SRD5A3, BLVRA, PSCA, NKD2, SAMTOR

Column: mmc3.xlsx-fdr_mf_mm-Unnamed_180
Caption: BiNGO analysis of enriched DEGs
Genes (7): CREB5, B3GALT6, LIMA1, MTCL1, SMIM10, FAAP100, ZC2HC1A

Column: mmc3.xlsx-fdr_mf_mm-Unnamed_181
Caption: BiNGO analysis of enriched DEGs
Genes (7): ZDHHC18, TRIM65, MLXIPL, TMEM52B, TMEM45A, PARD3, OTUD1

Column: mmc3.xlsx-fdr_mf_mm-Unnamed_182
Caption: BiNGO analysis of enriched DEGs
Genes (7): OTUD3, LAMA5, HECW2, NEO1, EMC4, ACSL1, PTPRE

Column: mmc3.xlsx-fdr_mf_mm-Unnamed_183
Caption: BiNGO analysis of enriched DEGs
Genes (5): RBM47, MTUS1, TUBGCP6, HECW1, APBB2

Column: mmc3.xlsx-fdr_mf_mm-Unnamed_184; mmc3.xlsx-fdr_bp_mm-Unnamed_184
Caption: BiNGO analysis of enriched DEGs
Genes (5): LAMA1, MDM4, MAP1A, BCAS4, NT5M

Column: mmc3.xlsx-fdr_mf_mm-Unnamed_187
Caption: BiNGO analysis of enriched DEGs
Genes (5): MALL, SAXO6, PTHLH, VPS9D1, SUSD5

Column: mmc3.xlsx-fdr_mf_mm-Unnamed_188
Caption: BiNGO analysis of enriched DEGs
Genes (7): OTULINL, EXO5, FHL3, RAB40B, PTGES, TMEM255B, KANSL1L

Column: mmc3.xlsx-fdr_mf_mm-Unnamed_189
Caption: BiNGO analysis of enriched DEGs
Genes (6): TAF1A, ARRB1, ITGA2, EMC7, IGSF8, ZNF397

Column: mmc3.xlsx-fdr_mf_mm-Unnamed_191
Caption: BiNGO analysis of enriched DEGs
Genes (7): CCN5, ZNF875, SMIM10, SH3BGR, CFH, TMBIM6, EPS8L1

Column: mmc3.xlsx-fdr_mf_mm-Unnamed_192
Caption: BiNGO analysis of enriched DEGs
Genes (7): MPP1, WDR62, GALNT7, IGSF3, EID2B, MDK, SPACA6

Column: mmc3.xlsx-fdr_mf_mm-Unnamed_193
Caption: BiNGO analysis of enriched DEGs
Genes (5): SDSL, MAOA, CERS1, LAMB3, GINS4

Column: mmc3.xlsx-fdr_mf_mm-Unnamed_194
Caption: BiNGO analysis of enriched DEGs
Genes (6): SPACA9, GALNT2, HMG20B, TSHZ1, SORBS2, ANAPC10

Column: mmc3.xlsx-fdr_mf_mm-Unnamed_195; mmc3.xlsx-fdr_cc_mm-Unnamed_195
Caption: BiNGO analysis of enriched DEGs
Genes (5): ATP2B4, RRP7A, MGST3, ATP10D, ME3

Column: mmc3.xlsx-fdr_mf_mm-Unnamed_196
Caption: BiNGO analysis of enriched DEGs
Genes (7): ATP2B1, LENG8, MPP7, BCAS4, TSHZ2, PLAC8, EDIL3

Column: mmc3.xlsx-fdr_mf_mm-Unnamed_197; mmc3.xlsx-fdr_cc_mm-Unnamed_197
Caption: BiNGO analysis of enriched DEGs
Genes (5): FAM124A, SRI, MAPK15, TMTC2, EID2B

Column: mmc3.xlsx-fdr_mf_mm-Unnamed_198; mmc3.xlsx-fdr_cc_mm-Unnamed_198
Caption: BiNGO analysis of enriched DEGs
Genes (5): MEGF8, MAPK11, SRM, TRMT2A, FLRT2

Column: mmc3.xlsx-fdr_mf_mm-Unnamed_199
Caption: BiNGO analysis of enriched DEGs
Genes (6): DGCR2, FCMR, INPP5B, VPS9D1, IGF2BP1, EEPD1

Column: mmc3.xlsx-fdr_mf_mm-Unnamed_200
Caption: BiNGO analysis of enriched DEGs
Genes (6): TMEM255B, STC2, ZSCAN9, INAFM1, PLEK2, E2F5

Column: mmc3.xlsx-fdr_mf_mm-Unnamed_201
Caption: BiNGO analysis of enriched DEGs
Genes (5): SAMTOR, INPP5E, VEZF1, CGA, RILP

Column: mmc3.xlsx-fdr_mf_mm-Unnamed_202
Caption: BiNGO analysis of enriched DEGs
Genes (6): SMIM19, PHC1, FOXL2, E2F7, NAA16, COMT

Column: mmc3.xlsx-fdr_mf_mm-Unnamed_203
Caption: BiNGO analysis of enriched DEGs
Genes (6): S100P, TRIM45, CCDC28B, COBL, INPP5K, AFAP1L1

Column: mmc3.xlsx-fdr_mf_mm-Unnamed_204; mmc3.xlsx-fdr_cc_mm-Unnamed_204
Caption: BiNGO analysis of enriched DEGs
Genes (6): H3C8, CERT1, TAF4, HOMER1, SLC25A16, MTLN

Column: mmc3.xlsx-fdr_mf_mm-Unnamed_205
Caption: BiNGO analysis of enriched DEGs
Genes (7): H2AC8, HOMER2, GIGYF1, H3C2, NEMP2, CPVL, PCDH7

Column: mmc3.xlsx-fdr_mf_mm-Unnamed_206
Caption: BiNGO analysis of enriched DEGs
Genes (5): RPL26L1, HAX1, MEX3C, TBX3, CDR2

Column: mmc3.xlsx-fdr_mf_mm-Unnamed_207; mmc3.xlsx-fdr_cc_mm-Unnamed_207
Caption: BiNGO analysis of enriched DEGs
Genes (5): CYFIP2, NPC2, NFATC4, TRMT1L, H2AC6

Column: mmc3.xlsx-fdr_mf_mm-Unnamed_208
Caption: BiNGO analysis of enriched DEGs
Genes (6): LMO1, RPL39L, TMBIM6, EHD1, GSTZ1, VIT

Column: mmc3.xlsx-fdr_mf_mm-Unnamed_209
Caption: BiNGO analysis of enriched DEGs
Genes (7): MYO1E, SPACA6, NUS1, GABPB2, EHD2, SZT2, SLC25A4

Column: mmc3.xlsx-fdr_mf_mm-Unnamed_210
Caption: BiNGO analysis of enriched DEGs
Genes (7): MEX3A, TSPAN15, BACH1, NMB, PHYH, METTL27, AHDC1

Column: mmc3.xlsx-fdr_mf_mm-Unnamed_211
Caption: BiNGO analysis of enriched DEGs
Genes (7): SPACA9, NUB1, LMO4, PINK1, CARMIL2, ADI1, PPP1R15B

Column: mmc3.xlsx-fdr_mf_mm-Unnamed_212
Caption: BiNGO analysis of enriched DEGs
Genes (7): TRABD, MYC, DENND2B, NDUFB9, KAZN, STAC, CEP83

Column: mmc3.xlsx-fdr_mf_mm-Unnamed_213
Caption: BiNGO analysis of enriched DEGs
Genes (6): CEP89, ZXDB, COL15A1, CDPF1, STK11IP, ZNF852

Column: mmc3.xlsx-fdr_mf_mm-Unnamed_214
Caption: BiNGO analysis of enriched DEGs
Genes (7): INSR, CREB3L2, NOP53, CDKN1A, ALG12, LUZP2, PCOLCE2

Column: mmc3.xlsx-fdr_mf_mm-Unnamed_215
Caption: BiNGO analysis of enriched DEGs
Genes (5): PPM1L, ATP1B3, BTG1, RECK, RTTN

Column: mmc3.xlsx-fdr_mf_mm-Unnamed_216
Caption: BiNGO analysis of enriched DEGs
Genes (7): CERK, SMG9, JUNB, USH1C, ANXA10, PRR5L, ANKEF1

Column: mmc3.xlsx-fdr_mf_mm-Unnamed_217
Caption: BiNGO analysis of enriched DEGs
Genes (6): PPM1H, PHF7, NMI, MT1X, IER3, AP5B1

Column: mmc3.xlsx-fdr_mf_mm-Unnamed_218
Caption: BiNGO analysis of enriched DEGs
Genes (5): STAM, LYST, ZNF165, NTN4, LDLRAD4

Column: mmc3.xlsx-fdr_mf_mm-Unnamed_219
Caption: BiNGO analysis of enriched DEGs
Genes (5): ICAM5, VSIG10, LMF2, PARD6G, ZNF160

Column: mmc3.xlsx-fdr_mf_mm-Unnamed_220
Caption: BiNGO analysis of enriched DEGs
Genes (6): PARP14, FURIN, LOX, DAPK2, C1QTNF6, NUDT5

Column: mmc3.xlsx-fdr_mf_mm-Unnamed_221
Caption: BiNGO analysis of enriched DEGs
Genes (6): PEA15, PARP12, IL27RA, SOX13, LRP3, MYADM

Column: mmc3.xlsx-fdr_mf_mm-Unnamed_222
Caption: BiNGO analysis of enriched DEGs
Genes (6): H2BC5, TIMP3, ICAM1, PARP10, CXXC5, SYTL5

Column: mmc3.xlsx-fdr_mf_mm-Unnamed_223
Caption: BiNGO analysis of enriched DEGs
Genes (5): CIC, FBLN7, SLC25A27, SVBP, LGALS3

Column: mmc3.xlsx-fdr_mf_mm-Unnamed_224
Caption: BiNGO analysis of enriched DEGs
Genes (5): IDI1, BEND3, MT2A, NCEH1, TIMP4

Column: mmc3.xlsx-fdr_mf_mm-Unnamed_225
Caption: BiNGO analysis of enriched DEGs
Genes (7): CPED1, PMEL, MROH6, NMU, SLC25A29, GRAMD2B, RINL

Column: mmc3.xlsx-fdr_mf_mm-Unnamed_226
Caption: BiNGO analysis of enriched DEGs
Genes (6): TRIM29, PXK, IFT81, ANP32E, COPZ2, IFI16

Column: mmc3.xlsx-fdr_mf_mm-Unnamed_227
Caption: BiNGO analysis of enriched DEGs
Genes (7): PEG10, PXN, TRMT13, BEND6, GPR161, SLITRK4, CDYL2

Column: mmc3.xlsx-fdr_mf_mm-Unnamed_228
Caption: BiNGO analysis of enriched DEGs
Genes (7): TUB, YME1L1, H4C8, ANPEP, BEND3, HADHB, CHRNA9

Column: mmc3.xlsx-fdr_mf_mm-Unnamed_229
Caption: BiNGO analysis of enriched DEGs
Genes (6): MTLN, CCL2, PIEZO2, FBLN1, TRMT11, GCHFR

Column: mmc3.xlsx-fdr_mf_mm-Unnamed_230; mmc3.xlsx-fdr_cc_mm-Unnamed_230
Caption: BiNGO analysis of enriched DEGs
Genes (6): CCDC97, CC2D1A, FBLN5, ALG10B, LRRC8B, MIMS1

Column: mmc3.xlsx-fdr_mf_mm-Unnamed_231
Caption: BiNGO analysis of enriched DEGs
Genes (7): SACK1G, ASF1B, CLIC3, TSPAN15, ZEB2, ATXN7L2, ZNF621

Column: mmc3.xlsx-fdr_mf_mm-Unnamed_232
Caption: BiNGO analysis of enriched DEGs
Genes (7): FTCDNL1, MNMIP1, ATP9A, HRH1, KIFC2, SPA17, SH3KBP1

Column: mmc3.xlsx-fdr_mf_mm-Unnamed_233
Caption: BiNGO analysis of enriched DEGs
Genes (5): CHST11, CCDC78, ZMAT3, NPIPB4, BICDL1

Column: mmc3.xlsx-fdr_mf_mm-Unnamed_234
Caption: BiNGO analysis of enriched DEGs
Genes (7): FBXO2, GAS1, S100A16, SH2B1, EPB41L4A, UAP1L1, ESF1

Column: mmc3.xlsx-fdr_mf_mm-Unnamed_235
Caption: BiNGO analysis of enriched DEGs
Genes (7): NOP53, GLIPR2, RAD21, BEND6, UQCC2, PLEKHO1, KCNK15

Column: mmc3.xlsx-fdr_mf_mm-Unnamed_236
Caption: BiNGO analysis of enriched DEGs
Genes (6): CHST13, IDH1, PLIN2, CCDC61, BCS1L, CYB5B

Column: mmc3.xlsx-fdr_mf_mm-Unnamed_237
Caption: BiNGO analysis of enriched DEGs
Genes (7): MYORG, PRMT6, MFSD12, ANGPTL4, S100A14, SEPSECS, TPD52L1

Column: mmc3.xlsx-fdr_mf_mm-Unnamed_238
Caption: BiNGO analysis of enriched DEGs
Genes (7): NPIPB5, ZNF148, GAREM2, TLX3, NELL2, MGLL, MANBA

Column: mmc3.xlsx-fdr_mf_mm-Unnamed_239; mmc3.xlsx-fdr_cc_mm-Unnamed_239
Caption: BiNGO analysis of enriched DEGs
Genes (6): ZNF146, GRAMD1B, PI4KA, PABPC1L, TSC22D3, GAREM1

Column: mmc3.xlsx-fdr_mf_mm-Unnamed_240
Caption: BiNGO analysis of enriched DEGs
Genes (7): NOG, GRAMD1A, PXMP4, ZNF611, ADGRB2, VEZT, S100A11

Column: mmc3.xlsx-fdr_mf_mm-Unnamed_241
Caption: BiNGO analysis of enriched DEGs
Genes (7): NFIX, S100A10, IFI27L2, RHOF, CRISPLD2, LRP10, SMAP2

Column: mmc3.xlsx-fdr_mf_mm-Unnamed_242
Caption: BiNGO analysis of enriched DEGs
Genes (6): MT1F, DHFR2, NIBAN1, PTPN2, FZD1, ZCCHC2

Column: mmc3.xlsx-fdr_mf_mm-Unnamed_243
Caption: BiNGO analysis of enriched DEGs
Genes (7): MT1G, ZNF142, DHFR2, KLHDC9, IGFN1, ATOSB, OGFOD3

Column: mmc3.xlsx-fdr_mf_mm-Unnamed_244
Caption: BiNGO analysis of enriched DEGs
Genes (7): PAPSS2, PLEKHB2, TNNT1, LDLRAD4, DNAH17, FAM76A, KDM5B

Column: mmc3.xlsx-fdr_mf_mm-Unnamed_245
Caption: BiNGO analysis of enriched DEGs
Genes (7): THRB, KIAA0930, FAM20C, OGFOD3, BCORL1, ARFRP1, CHKA

Column: mmc3.xlsx-fdr_mf_mm-Unnamed_246
Caption: BiNGO analysis of enriched DEGs
Genes (6): FZD7, PRXL2B, UBE2L6, LRMDA, ALDOC, TRIM11

Column: mmc3.xlsx-fdr_mf_mm-Unnamed_247
Caption: BiNGO analysis of enriched DEGs
Genes (7): GPNMB, ZDHHC8, SOWAHC, MT1E, RHOV, PIEZO2, BRAF

Column: mmc3.xlsx-fdr_mf_mm-Unnamed_248
Caption: BiNGO analysis of enriched DEGs
Genes (6): NUMBL, IFI35, CCDC97, SLC16A13, YBX2, MAPT

Column: mmc3.xlsx-fdr_mf_mm-Unnamed_249; mmc3.xlsx-fdr_cc_mm-Unnamed_249
Caption: BiNGO analysis of enriched DEGs
Genes (6): EPB41, KPTN, FA2H, TAF9B, CYB5D2, SNAPC5

Column: mmc3.xlsx-fdr_mf_mm-Unnamed_250
Caption: BiNGO analysis of enriched DEGs
Genes (7): MBNL3, IFI6, CCNL2, PPP5C, CASP9, EPAS1, RCC1

Column: mmc3.xlsx-fdr_mf_mm-Unnamed_251
Caption: BiNGO analysis of enriched DEGs
Genes (5): ATXN7L2, AKAP7, SEPTIN6, SLC6A9, FARP1

Column: mmc3.xlsx-fdr_mf_mm-Unnamed_252; mmc3.xlsx-fdr_cc_mm-Unnamed_252
Caption: BiNGO analysis of enriched DEGs
Genes (6): NPL, SDC3, CDKN2C, TNFSF9, CCNL2, SIX5

Column: mmc3.xlsx-fdr_mf_mm-Unnamed_253; mmc3.xlsx-fdr_cc_mm-Unnamed_253
Caption: BiNGO analysis of enriched DEGs
Genes (5): GSN, CWF19L2, EPHB2, RASIP1, MCF2L

Column: mmc3.xlsx-fdr_bp_mm-Unnamed_5
Caption: BiNGO analysis of enriched DEGs
Genes (10): FAM241B, MTERF1, TGFB1I1, RSAD1, TMEM92, ATP5F1C, SVBP, DNM3, DHRS7, STAT5A

Column: mmc3.xlsx-fdr_bp_mm-Unnamed_6
Caption: BiNGO analysis of enriched DEGs
Genes (9): TRAPPC6A, BEND3, CACNA2D3, YES1, LACTB, NSMCE2, NT5DC2, NFIB, LPCAT1

Column: mmc3.xlsx-fdr_bp_mm-Unnamed_9
Caption: BiNGO analysis of enriched DEGs
Genes (10): LRIG3, FEZ2, MROH6, PABIR3, STAC2, OAS3, PTK6, TMEM182, ZNF333, PPP1R3C

Column: mmc3.xlsx-fdr_bp_mm-Unnamed_10
Caption: BiNGO analysis of enriched DEGs
Genes (7): PLEKHH1, CCNY, PRPF31, COL6A1, FMN2, ZNF331, CPLANE2

Column: mmc3.xlsx-fdr_bp_mm-Unnamed_11
Caption: BiNGO analysis of enriched DEGs
Genes (8): MTERF1, NUCKS1, H2BC11, ANKRD13B, RABL3, NET1, SASH1, CYB561D1

Column: mmc3.xlsx-fdr_bp_mm-Unnamed_12
Caption: BiNGO analysis of enriched DEGs
Genes (8): TRIM45, PROS1, TXNIP, ARHGAP35, ABRAXAS1, MSRA, PRSS23, REPS1

Column: mmc3.xlsx-fdr_bp_mm-Unnamed_13
Caption: BiNGO analysis of enriched DEGs
Genes (8): BEND6, ARHGAP44, THBS1, HAGHL, CLU, PTK7, ALPK1, GLI3

Column: mmc3.xlsx-fdr_bp_mm-Unnamed_14
Caption: BiNGO analysis of enriched DEGs
Genes (9): THBS4, ING5, FBL, FGF2, SPAG16, EPHA2, MTLN, ATF6, AFAP1

Column: mmc3.xlsx-fdr_bp_mm-Unnamed_15
Caption: BiNGO analysis of enriched DEGs
Genes (8): TMEM80, OGFRL1, OPTN, L3MBTL3, NRP1, POLE4, EEIG2, CDC14B

Column: mmc3.xlsx-fdr_bp_mm-Unnamed_16
Caption: BiNGO analysis of enriched DEGs
Genes (10): ATF3, NRBP2, TSPAN15, UGP2, SYNM, CSRP2, WASHC3, EML1, ADGRD1, TMEM87B

Column: mmc3.xlsx-fdr_bp_mm-Unnamed_17
Caption: BiNGO analysis of enriched DEGs
Genes (9): SET, MCRIP1, KCTD1, L3MBTL2, MARCKS, CSRP1, SH3YL1, CSRNP2, RAB42

Column: mmc3.xlsx-fdr_bp_mm-Unnamed_18
Caption: BiNGO analysis of enriched DEGs
Genes (9): ECM1, CPED1, MYO15B, NLRX1, MPC2, CHL1, HLX, ALDH3A1, MNMIP1

Column: mmc3.xlsx-fdr_bp_mm-Unnamed_19
Caption: BiNGO analysis of enriched DEGs
Genes (8): INAFM1, CRABP2, PLS3, TRIM2, NPIPB4, COL4A4, MST1R, MAPK6

Column: mmc3.xlsx-fdr_bp_mm-Unnamed_20
Caption: BiNGO analysis of enriched DEGs
Genes (10): PDGFA, MAPK4, SH3RF1, SAMTOR, EOGT, RAB11FIP1, PABPC1L, ANXA7, IL13RA1, ZC2HC1A

Column: mmc3.xlsx-fdr_bp_mm-Unnamed_21
Caption: BiNGO analysis of enriched DEGs
Genes (8): PTMS, PLS1, SELENOW, GBP3, APH1B, GPR137, ZNF852, LYPD3

Column: mmc3.xlsx-fdr_bp_mm-Unnamed_22
Caption: BiNGO analysis of enriched DEGs
Genes (10): NOP53, ELMO1, MAP1A, PPP3CB, ZC3HAV1, QPCTL, TLE4, OTUD1, DHX34, RNF150

Column: mmc3.xlsx-fdr_bp_mm-Unnamed_23
Caption: BiNGO analysis of enriched DEGs
Genes (9): LIMK2, SSBP3, TSPAN9, CSGALNACT1, SCG5, CCDC61, BRD1, ADAMTS10, NUDCD1

Column: mmc3.xlsx-fdr_bp_mm-Unnamed_24
Caption: BiNGO analysis of enriched DEGs
Genes (9): MYORG, KCMF1, DEDD2, ELMO3, SLC4A7, OTUD3, SERPINB1, RAC3, ZNF703

Column: mmc3.xlsx-fdr_bp_mm-Unnamed_25
Caption: BiNGO analysis of enriched DEGs
Genes (8): PDE10A, RELL2, NPIPB5, PRPSAP1, SWI5, SLC2A13, TLE2, PHGDH

Column: mmc3.xlsx-fdr_bp_mm-Unnamed_26
Caption: BiNGO analysis of enriched DEGs
Genes (5): SYMPK, RAI14, TESC, MAGI3, IL11

Column: mmc3.xlsx-fdr_bp_mm-Unnamed_27
Caption: BiNGO analysis of enriched DEGs
Genes (9): TNNC1, MT-ND6, IL18, SWAP70, VEZT, IDNK, RCE1, RHOT2, TEDC2

Column: mmc3.xlsx-fdr_bp_mm-Unnamed_28
Caption: BiNGO analysis of enriched DEGs
Genes (7): USP2, TDRKH, A2M, AKNA, ITPK1, PRPF40B, IFI27L2

Column: mmc3.xlsx-fdr_bp_mm-Unnamed_29
Caption: BiNGO analysis of enriched DEGs
Genes (8): RDH10, CEP131, GAB2, PID1, SNX7, C5AR2, DHFR2, PRSS16

Column: mmc3.xlsx-fdr_bp_mm-Unnamed_30
Caption: BiNGO analysis of enriched DEGs
Genes (9): AFMID, PLEKHB2, CTTNBP2NL, ALG10B, TMEM94, PAX6, LTBP4, RAB11FIP3, DYRK1B

Column: mmc3.xlsx-fdr_bp_mm-Unnamed_31
Caption: BiNGO analysis of enriched DEGs
Genes (8): OTULINL, C4BPB, ZMYND8, DEPDC7, STING1, TLE6, ARHGAP17, N4BP2

Column: mmc3.xlsx-fdr_bp_mm-Unnamed_32
Caption: BiNGO analysis of enriched DEGs
Genes (7): OGFOD3, PYGO1, SULT1A2, GAN, ZBED4, FZD10, FTCDNL1

Column: mmc3.xlsx-fdr_bp_mm-Unnamed_33
Caption: BiNGO analysis of enriched DEGs
Genes (9): DDX60L, PITPNM3, MORF4L1, HACD1, LTBP3, JAG1, ZBED3, CLDN1, SERPINB6

Column: mmc3.xlsx-fdr_bp_mm-Unnamed_34
Caption: BiNGO analysis of enriched DEGs
Genes (9): ITPKB, JUP, TMEM92, WDR62, ARHGEF1, RAB30, IQSEC2, LDLRAD4, SEZ6L2

Column: mmc3.xlsx-fdr_bp_mm-Unnamed_35
Caption: BiNGO analysis of enriched DEGs
Genes (8): BACE2, ZDHHC8, RAB31, LRRN2, PABPC1, DTX4, LACTB, NCAPH2

Column: mmc3.xlsx-fdr_bp_mm-Unnamed_36
Caption: BiNGO analysis of enriched DEGs
Genes (7): MICAL2, LSM11, PLCB4, KIAA0930, FJX1, CPLX1, MTMR4

Column: mmc3.xlsx-fdr_bp_mm-Unnamed_37
Caption: BiNGO analysis of enriched DEGs
Genes (8): SLCO2A1, UBASH3B, TAGLN, NR2F1, PSORS1C1, IFI44, MRAS, LRMDA

Column: mmc3.xlsx-fdr_bp_mm-Unnamed_38
Caption: BiNGO analysis of enriched DEGs
Genes (9): XYLB, ZFP36L1, RRP7A, FAM8A1, FN1, RINL, NEXN, ZNF599, ANLN

Column: mmc3.xlsx-fdr_bp_mm-Unnamed_39
Caption: BiNGO analysis of enriched DEGs
Genes (9): EIF2AK2, GOLGA8A, WNK2, ARHGAP12, FAM124A, ZNF114, PPP2R1B, CAPG, HES6

Column: mmc3.xlsx-fdr_bp_mm-Unnamed_40
Caption: BiNGO analysis of enriched DEGs
Genes (8): PLCB2, CCDC24, LARP6, NAPG, MEF2C, ID2, ARHGAP22, PIEZO2

Column: mmc3.xlsx-fdr_bp_mm-Unnamed_41
Caption: BiNGO analysis of enriched DEGs
Genes (8): MSX1, ID1, ZNF283, DVL1, CCDC97, ARHGAP21, AIF1L, HBEGF

Column: mmc3.xlsx-fdr_bp_mm-Unnamed_42
Caption: BiNGO analysis of enriched DEGs
Genes (7): PCNT, PLXNA2, ANKRD18B, STARD8, ARK2C, PKIB, PDZD4

Column: mmc3.xlsx-fdr_bp_mm-Unnamed_43
Caption: BiNGO analysis of enriched DEGs
Genes (8): PHLPP2, ATXN7L2, FIBCD1, IL32, DPP7, CYSTM1, FASN, PROSER3

Column: mmc3.xlsx-fdr_bp_mm-Unnamed_44
Caption: BiNGO analysis of enriched DEGs
Genes (7): CD24, PLPPR3, SETMAR, SCIN, AFAP1L1, MAP3K2, ZNF30

Column: mmc3.xlsx-fdr_bp_mm-Unnamed_45
Caption: BiNGO analysis of enriched DEGs
Genes (7): HSPG2, AP1M2, COBLL1, MAP3K3, NMT2, SC5D, RCOR2

Column: mmc3.xlsx-fdr_bp_mm-Unnamed_46
Caption: BiNGO analysis of enriched DEGs
Genes (6): ZNF589, TMEM80, PKIG, PLXNA3, SPRYD4, MEX3C

Column: mmc3.xlsx-fdr_bp_mm-Unnamed_47
Caption: BiNGO analysis of enriched DEGs
Genes (8): EML1, AGA, OTX1, AIF1L, VEGFC, DZIP3, PCSK1, MCL1

Column: mmc3.xlsx-fdr_bp_mm-Unnamed_48
Caption: BiNGO analysis of enriched DEGs
Genes (6): RIT1, PAQR6, MEX3A, PSME2, TECR, ATP6V1D

Column: mmc3.xlsx-fdr_bp_mm-Unnamed_49
Caption: BiNGO analysis of enriched DEGs
Genes (8): PYM1, ANXA8L1, EPGN, ZNF100, CCDC78, IDNK, MIA2, ASIC3

Column: mmc3.xlsx-fdr_bp_mm-Unnamed_50
Caption: BiNGO analysis of enriched DEGs
Genes (9): PRXL2C, NUDT8, NBDY, PRKAG2, SECTM1, TMEM52B, ANKZF1, LYPD6B, CGGBP1

Column: mmc3.xlsx-fdr_bp_mm-Unnamed_51
Caption: BiNGO analysis of enriched DEGs
Genes (9): FANCF, PHYKPL, SF3A2, TTC3, ZNF45, AKR1B1, HACD1, CEP83, TGFB2

Column: mmc3.xlsx-fdr_bp_mm-Unnamed_52
Caption: BiNGO analysis of enriched DEGs
Genes (8): PTPRJ, LRFN3, ACBD5, SGSM2, TTYH3, NDE1, ARRDC3, HOXC13

Column: mmc3.xlsx-fdr_bp_mm-Unnamed_53
Caption: BiNGO analysis of enriched DEGs
Genes (8): MTUS1, PCSK6, P4HA3, SMAD3, CACHD1, MED16, LXN, AGL

Column: mmc3.xlsx-fdr_bp_mm-Unnamed_55
Caption: BiNGO analysis of enriched DEGs
Genes (8): CEP89, ARHGAP29, ADAT2, IMMP2L, MFSD12, KIAA1958, PANX1, PLXNB2

Column: mmc3.xlsx-fdr_bp_mm-Unnamed_57
Caption: BiNGO analysis of enriched DEGs
Genes (9): GSDME, TMEM158, PLXNB1, MTMR4, ARHGAP27, CTSH, NHSL1, PAGE1, GAREM2

Column: mmc3.xlsx-fdr_bp_mm-Unnamed_58
Caption: BiNGO analysis of enriched DEGs
Genes (8): TCP11L1, ZNFX1, CD36, MRPL13, ANXA8L1, CSPG4, PPP1R3F, PLAT

Column: mmc3.xlsx-fdr_bp_mm-Unnamed_59
Caption: BiNGO analysis of enriched DEGs
Genes (8): OLR1, NMNAT1, SMAD6, UGT8, TTF2, GAREM1, REEP6, ACADS

Column: mmc3.xlsx-fdr_bp_mm-Unnamed_60
Caption: BiNGO analysis of enriched DEGs
Genes (6): ACSF2, TDRP, ADGRB2, PROSER3, ZNF488, VEPH1

Column: mmc3.xlsx-fdr_bp_mm-Unnamed_61
Caption: BiNGO analysis of enriched DEGs
Genes (8): CFAP263, HRCT1, ARHGAP33, BCL2L1, PRDM1, KATNAL2, ABCA2, GATD1

Column: mmc3.xlsx-fdr_bp_mm-Unnamed_62
Caption: BiNGO analysis of enriched DEGs
Genes (7): RGMB, DUSP4, WDR4, TMEM182, NR4A1, HACE1, CELSR2

Column: mmc3.xlsx-fdr_bp_mm-Unnamed_63
Caption: BiNGO analysis of enriched DEGs
Genes (9): HSBP1L1, PHF7, KIF18A, PMM1, DUSP5, ETS2, CTU1, SYNE1, NOTUM

Column: mmc3.xlsx-fdr_bp_mm-Unnamed_64
Caption: BiNGO analysis of enriched DEGs
Genes (8): LOXL1, PIP5KL1, EFCAB7, DUSP2, FER, MT1G, MRPL23, ZNF573

Column: mmc3.xlsx-fdr_bp_mm-Unnamed_65
Caption: BiNGO analysis of enriched DEGs
Genes (8): VSIG10, GHDC, GSTO2, COL1A1, ACTG2, TP53I3, FAM76A, TNPO1

Column: mmc3.xlsx-fdr_bp_mm-Unnamed_66
Caption: BiNGO analysis of enriched DEGs
Genes (8): VSIR, ATG16L2, ZNF761, CD46, ZNF480, FERMT1, CHPF, TGM1

Column: mmc3.xlsx-fdr_bp_mm-Unnamed_67
Caption: BiNGO analysis of enriched DEGs
Genes (8): TMEM87B, PLAU, TGFBI, EIF5, PHACTR4, MYPN, TUSC3, IFT140

Column: mmc3.xlsx-fdr_bp_mm-Unnamed_68
Caption: BiNGO analysis of enriched DEGs
Genes (6): PANX2, CAPS2, CLASRP, DUSP1, IRS1, ENPP1

Column: mmc3.xlsx-fdr_bp_mm-Unnamed_69
Caption: BiNGO analysis of enriched DEGs
Genes (8): IGSF3, SPHK1, PLEKHG4, RXYLT1, GRSF1, LYPD6B, EEIG2, TUSC1

Column: mmc3.xlsx-fdr_bp_mm-Unnamed_70
Caption: BiNGO analysis of enriched DEGs
Genes (7): PSMG1, TGM2, USP35, POPDC3, NHSL1, PLEKHG2, IRS2

Column: mmc3.xlsx-fdr_bp_mm-Unnamed_71
Caption: BiNGO analysis of enriched DEGs
Genes (7): TMOD1, TUBB6, TMPRSS3, CSRP1, SLC39A10, LANCL1, DOCK6

Column: mmc3.xlsx-fdr_bp_mm-Unnamed_72
Caption: BiNGO analysis of enriched DEGs
Genes (9): C1QTNF6, TSEN15, COBL, DUSP7, MORC4, DOT1L, FERMT2, CWF19L2, GRB10

Column: mmc3.xlsx-fdr_bp_mm-Unnamed_73
Caption: BiNGO analysis of enriched DEGs
Genes (8): NVL, HAUS5, PLSCR1, TCP11L1, IL4R, CHP1, GREB1L, TMTC2

Column: mmc3.xlsx-fdr_bp_mm-Unnamed_74
Caption: BiNGO analysis of enriched DEGs
Genes (8): GPR137, ZNF567, NEMP2, ZNF250, FUOM, OAF, MSX2, HSPB8

Column: mmc3.xlsx-fdr_bp_mm-Unnamed_75
Caption: BiNGO analysis of enriched DEGs
Genes (7): MYL12A, TST, SPINK6, RNF150, MMP17, PHLDA3, CAMKK1

Column: mmc3.xlsx-fdr_bp_mm-Unnamed_76
Caption: BiNGO analysis of enriched DEGs
Genes (9): TUT4, DPYD, STRIP1, TMOD3, NELFE, MNT, DNAJC6, SLC2A3, RPS5

Column: mmc3.xlsx-fdr_bp_mm-Unnamed_77
Caption: BiNGO analysis of enriched DEGs
Genes (7): SDHAF1, ALS2CL, DHX34, PKD1, TDRP, DNAJB14, GATD1

Column: mmc3.xlsx-fdr_bp_mm-Unnamed_78
Caption: BiNGO analysis of enriched DEGs
Genes (8): PLSCR4, SLC2A6, TAP1, GRAMD2B, TSPAN9, EFCAB7, CATSPER1, CAMK2N2

Column: mmc3.xlsx-fdr_bp_mm-Unnamed_79
Caption: BiNGO analysis of enriched DEGs
Genes (7): LRRC45, JPH1, CREG1, SHQ1, SWI5, CKS1B, NUFIP2

Column: mmc3.xlsx-fdr_bp_mm-Unnamed_80
Caption: BiNGO analysis of enriched DEGs
Genes (7): DGLUCY, CEBPG, DHTKD1, SERPINB1, MAP7D1, VSIR, MOB3A

Column: mmc3.xlsx-fdr_bp_mm-Unnamed_81
Caption: BiNGO analysis of enriched DEGs
Genes (8): ARGLU1, PPARG, IFT140, GPC5, ZC3H7B, ADAM12, MYPN, CACNB2

Column: mmc3.xlsx-fdr_bp_mm-Unnamed_82
Caption: BiNGO analysis of enriched DEGs
Genes (7): CLIP1, N4BP2, CD55, SCNN1A, PPARA, KYNU, JPH3

Column: mmc3.xlsx-fdr_bp_mm-Unnamed_83
Caption: BiNGO analysis of enriched DEGs
Genes (9): MICB, ZBED4, HEY1, EEF1A2, ARMCX2, VWA5A, LMF2, FLOT1, PAFAH1B3

Column: mmc3.xlsx-fdr_bp_mm-Unnamed_84
Caption: BiNGO analysis of enriched DEGs
Genes (8): GCH1, FLVCR1, TMC6, PDE4A, CDR2, CRYAB, WDFY1, CLIP4

Column: mmc3.xlsx-fdr_bp_mm-Unnamed_85
Caption: BiNGO analysis of enriched DEGs
Genes (9): TMC5, ATL3, DGKH, THSD4, POLI, ANKS6, CAVIN1, TRMT1L, FGFBP3

Column: mmc3.xlsx-fdr_bp_mm-Unnamed_86
Caption: BiNGO analysis of enriched DEGs
Genes (8): CD70, P2RY6, NOTCH2, B4GALNT4, TSNARE1, SAMD9, IKBKE, ABCD1

Column: mmc3.xlsx-fdr_bp_mm-Unnamed_87
Caption: BiNGO analysis of enriched DEGs
Genes (9): SERPINB6, NELFE, CAVIN3, SIDT2, RAB26, ABCC4, ZBED3, NOTCH3, PKN3

Column: mmc3.xlsx-fdr_bp_mm-Unnamed_88
Caption: BiNGO analysis of enriched DEGs
Genes (9): IKBIP, EGFL7, GNAZ, GSTP1, SVBP, CARMIL2, RFTN1, MIMS1, MINDY3

Column: mmc3.xlsx-fdr_bp_mm-Unnamed_89
Caption: BiNGO analysis of enriched DEGs
Genes (8): OAF, KLF13, PLEKHA5, PLEKHH1, PKDCC, SLC35E4, ATL1, DFFB

Column: mmc3.xlsx-fdr_bp_mm-Unnamed_90
Caption: BiNGO analysis of enriched DEGs
Genes (7): NNMT, PDE4D, MIB2, SS18, SNX30, JAZF1, NOTCH1

Column: mmc3.xlsx-fdr_bp_mm-Unnamed_91
Caption: BiNGO analysis of enriched DEGs
Genes (8): NBEAL2, LRRC45, UBA7, SLC7A2, ABHD4, AKR1C2, TUB, RNF208

Column: mmc3.xlsx-fdr_bp_mm-Unnamed_92
Caption: BiNGO analysis of enriched DEGs
Genes (8): ABHD3, PPIL2, ARAP3, CPLANE2, FAM117B, FGFBP1, PLEKHA6, HTRA3

Column: mmc3.xlsx-fdr_bp_mm-Unnamed_93
Caption: BiNGO analysis of enriched DEGs
Genes (7): PLEKHA7, URB1, RHOBTB3, PLEKHO1, SMOX, MYOF, ANKEF1

Column: mmc3.xlsx-fdr_bp_mm-Unnamed_94
Caption: BiNGO analysis of enriched DEGs
Genes (6): PLD1, P2RX6, ARID1A, ARK2C, NIPA1, CMSS1

Column: mmc3.xlsx-fdr_bp_mm-Unnamed_95
Caption: BiNGO analysis of enriched DEGs
Genes (8): VWA5A, PLAGL1, PARP12, CNN3, P2RX4, RHOBTB1, PHLPP2, XK

Column: mmc3.xlsx-fdr_bp_mm-Unnamed_96
Caption: BiNGO analysis of enriched DEGs
Genes (9): VAPA, DPY19L3, ODF2L, ADAP2, SNX25, PARP10, PXYLP1, EMP1, GRAMD1B

Column: mmc3.xlsx-fdr_bp_mm-Unnamed_97
Caption: BiNGO analysis of enriched DEGs
Genes (7): NPIPB4, IRAK2, GRAMD1A, MCTP2, TMC6, TBXA2R, STK17A

Column: mmc3.xlsx-fdr_bp_mm-Unnamed_98
Caption: BiNGO analysis of enriched DEGs
Genes (9): RAB18, DOCK2, ANP32E, GRK6, ATAD1, BTBD3, SAMD9, NEDD4, PTGR1

Column: mmc3.xlsx-fdr_bp_mm-Unnamed_99
Caption: BiNGO analysis of enriched DEGs
Genes (8): TMC5, CD83, DMAC2, ABL1, MUC16, PRTFDC1, TRMT13, POLR3F

Column: mmc3.xlsx-fdr_bp_mm-Unnamed_100
Caption: BiNGO analysis of enriched DEGs
Genes (9): EGLN3, GEMIN2, AUTS2, ANKRD18B, POLR3G, ABL2, PLPPR3, USP14, VAMP8

Column: mmc3.xlsx-fdr_bp_mm-Unnamed_101
Caption: BiNGO analysis of enriched DEGs
Genes (9): KLHL35, GOLM1, SLFN5, CYSTM1, TLL1, PSMA4, PELI2, IGFBP6, RARRES2

Column: mmc3.xlsx-fdr_bp_mm-Unnamed_102
Caption: BiNGO analysis of enriched DEGs
Genes (8): RGS2, RARRES1, WNT7B, CCDC61, KRT80, SKIL, ATOSB, BDH1
